Paper: PMC12346892
Source: Rummagene, which extracts columns of genes from supplementary tables. Genes are given as human symbols even where the study used another organism, and not in the table's order.

Column: cancers-17-02577.nxml-Table_1-Biomarker
Genes (6): PTPRD SQSTM1 AURKA TIPE1 WIPI1 CENPN
